Paper: PMC7059393
Source: Rummagene, which extracts columns of genes from supplementary tables. Genes are given as human symbols even where the study used another organism, and not in the table's order.

Column: 13287_2020_1619_MOESM7_ESM.xls-Sheet1-Included_genes
Caption: in the corresponding cell type as well (Fig. 2h, Additional file 6). Only one 2**7**  Additional file 7. Genes of genomic regions with deletions and duplications in iPSCs and iMSCs. This table provides gene IDs for each genetic aberration observed in CNV analysis. (XLS 36 kb)
Genes (112): ABHD18 ACSS2 ACTL10 AHCY ASIP ASXL1 BCL2L1 BPIFA1 BPIFA2 BPIFA3 BPIFB1 BPIFB2 BPIFB3 BPIFB4 BPIFB6 C20orf144 C20orf173 C20orf203 C4orf33 CBFA2T2 CCM2L CD160 CDK5RAP1 CEP250 CHMP4B COMMD7 COPB1 COX4I2 CPNE1 DEFB121 DEFB123 DEFB124 DNMT3B DUSP15 DYNLRB1 E2F1 EDEM2 EIF2S2 EIF6 ERGIC3 FAM186B FAT4 FMNL3 FOXS1 GDF5 GGT7 GPHRA GRID2 GSS HCK HM13 HSBP1L1 HSPA4L ID1 INTU ITCH ITPR1 JADE1 KCNG2 KCNH3 KIF3B LARP1B MAP1LC3A MAPRE1 MCRS1 MFSD8 MMP24 MMP24OS MYH7B MYLK2 NBPF10 NBPF20 NCOA6 NECAB3 NOL4L PABPC4L PCDH10 PDRG1 PDZK1 PGRMC2 PIGU PLAGL2 PLK4 POFUT1 PRKN PROCR PRPF40B PSMA1 PXMP4 RALY RBM12 REM1 RNF115 RRAS2 SACK1C SCLT1 SETMAR SLC25A31 SLC66A2 SNTA1 SPAG4 SPATS2 SUMF1 SUN5 TM9SF4 TP53INP2 TPX2 TRPC4AP TTLL9 UQCC1 XKR7 ZNF341
